Paper: PMC9241446 (part 10 of 50)
Source: Rummagene, which extracts columns of genes from supplementary tables. Genes are given as human symbols even where the study used another organism, and not in the table's order.

Column: DataSheet_1.xlsx-Supplementary_file_1-Unnamed_20
Caption: R-packages limma (28) and clusterProfiler (29) respectively. The gene set libraries for GSEA ( **Supplementary File 1**)  Gene set library for GSEA  Click here for additional data file
Genes (1686): SLC7A2, DRD2, SULT1A2, SLC1A4, GHSR, TAF9, INTS9, ATP6V0D1, BARD1, AKAP9, RBM20, CASQ1, LRAT, NKX2-5, CNOT3, ST3GAL6, COPS6, TNFRSF18, LTF, OTUD5, SNX16, RNF7, RAD18, STAM2, PABPC1, ABHD1, CSPG4, CXCL6, CENPM, BCL2L10, HSF2BP, PLA2G1B, MIOS, SLC51B, PDCD10, MVK, IL1A, HDAC3, TIMELESS, WASHC2C, UGGT1, NCOR1, FARSA, PLAA, APC, ETS1, CDKN2AIP, S100A7, CYLD, ERCC5, PHF23, CLSTN2, CNDP1, ADSS1, CFHR2, CDK6, PFN1, KITLG, THY1, COPS2, RB1, YWHAE, AARS2, RNF2, MIMS2, KARS1, IFNG, FLCN, ZNF304, TRIM15, CENPP, AQP6, MCM6, GATA4, ATF2, CEPT1, STIM2, BMP2K, CD14, HNF1A, BMP1, PRKN, RNF220, NUP98, DCP2, SLC13A2, PLPPR5, PIGS, STT3B, ADTRP, S100A9, TNFSF4, AQP8, CD37, ACAT2, AKAP8, TLR3, VPS29, BAIAP2L1, GRIA4, ALDOA, RTN4, NOL3, SPATA4, GPBP1, MAD2L2, GTF2I, SPTSSB, GALNT10, CLASP1, LPIN3, ARHGEF6, CHMP4A, ATP2A2, ISCA1, HSPA1B, MRTO4, TIPRL, DGKG, KAT2A, GNPTAB, TRAK2, HNRNPD, BMPR1A, ENG, MMADHC, VTN, TNFAIP3, GNG13, MPHOSPH10, SCUBE1, CDK2, ENGASE, TNP1, GLP1R, DPY19L1, YRDC, TAL1, SHMT1, HPGDS, H4C7, STK25, RPL5, RPL11, UBA52, PLCD1, NBL1, PC, POT1, NOP2, FXYD3, OGT, CNTF, FGFR3, SPDL1, PPIF, PGAP2, NFKBIE, MAP9, RAB39A, PIGK, PRCC, APOC1, GFUS, EPHA1, IFITM2, LOXL2, PGAM4, NF2, ATP10D, SHH, SOX2, PRCP, RASA1, GLA, GREM1, SF3B3, HK1, SOAT1, LLGL1, HDAC1, UQCRB, TNRC6C, FCGR2B, NUP160, GSK3A, CEBPA, CT45A9, YWHAB, ABCC1, TUBGCP5, AGPAT2, MTHFD1, ASB5, HTT, CPNE9, NHERF1, DDX39B, PHLDB1, GBA1, CXCL5, UBASH3B, STRA6, PSMD12, KLB, MAPT, SFTPA2, BECN2, EXOC1, PHLDA3, PYDC2, CDH13, CD86, OTUD7B, NOS2, HSD17B4, PIGP, GHRL, SOX17, SLC1A6, PSMD14, COL5A1, SLC26A4, PLK2, SCT, PDZD8, TRAT1, BMP10, ADM2, OBSL1, F2RL1, SLC19A1, RELA, DAO, CAPNS2, RUVBL1, ZDHHC6, PEX11G, BAX, IL1B, ATP5ME, TSR1, ALPI, CHRM2, GADD45A, ATF6, NME4, CYP1A1, THRAP3, NBAS, PF4, PTPN9, CDC37, ELN, DDHD1, GPR183, ASPG, GPR65, FBP2, FRMPD1, EZH2, KIF20B, CASP4, SMG1, AQP7, CRIPTO3, HAS1, ARAF, LPCAT4, PTPRT, POLR1H, CTNNB1, MRE11, MATR3, POPDC1, RBCK1, ARTN, ORM1, FOXA1, MICB, DCLRE1A, FXYD2, DHX33, MAP3K11, MOCS2, NIBAN2, SARNP, ATF6B, EPHA3, SVBP, DEDD2, PTPRG, CSN2, PREX2, CYP2B6, TOP1, CES2, MAPK3, PRTN3, ABR, RPS23, NOD2, NEDD4, DYNC1LI2, POLE3, RGS16, FURIN, RAF1, SFRP1, ATP7A, IQGAP1, ASH2L, NLRP7, EOGT, INTS13, RBM25, PLCB3, KIF17, MRPL15, PTPRO, DYNC2I1, SMC6, HK2, GRK4, NDST1, PHIP, EXTL1, ATG4C, BCL2, PSMD10, ANP32E, TH, FBLN5, DYNC1H1, FOLR2, ABHD2, GSN, SEMA3C, PSMB10, GART, SMIM20, TNFAIP6, UBE2K, CRLF3, PMP22, TLR9, STRAP, DAND5, PTGDS, OR56A4, FCN1, NUP93, SEH1L, APOA1, HAS3, ARPC5L, CCNC, PSEN1, IHH, ECSCR, LEO1, LGMN, IDUA, AKT1, ADCY5, GSK3B, SLK, IFITM3, DAGLB, AGTR2, MTFR2, PLEKHF2, CDK13, CALML4, ADAM9, MMP14, ERBB2, CLCN6, CXCL3, SLC39A6, GALNTL6, FKBP6, NCK2, PRIM1, CHRM1, LY96, FOXP1, PLPP1, ASF1A, FAR2, FMR1, KDM1A, CNOT9, CHMP3, SLC27A6, NHLRC3, ODC1, ARHGEF2, BMAL1, OR2A4, MAPKAP1, SIDT2, CSNK1G2, SLC26A5, ERP29, IFNL2, E2F3, RNF4, SELENOI, SLC30A3, OR6K3, UTRN, CSF2, IRF6, CNN1, PANK2, CATSPER3, HLA-A, WNK2, PIGU, PLA2G4F, AKT1S1, FGD4, TRPV6, SNRPG, SCNN1A, HCN4, CACTIN, GALNT12, UGT1A8, KCNJ16, PKIB, WWC2, GRK1, ALPK3, PNP, ZNF398, RCC2, ANG, NUP37, IL31RA, NEIL1, MEX3B, MRPL47, RANGRF, RHOJ, RYR3, CT45A3, FLRT3, TNKS, ATM, BRCA1, BTG3, IDO1, POLR3C, NDUFS3, ITGA2B, RACGAP1, APOC2, GRWD1, USP51, PIWIL4, MTHFD2L, RPL28, TEK, HCLS1, SHC3, RPS27A, NDRG4, HDGFL2, FLI1, PSMC3, BBS7, DLL1, SERPINE1, PTPN6, FUT1, TRIP13, IL17D, STX10, FASTKD2, PDCD4, SLC5A9, IL2RG, OR56A5, COL9A1, PROK2, TRIM27, CCP110, ROCK2, SLC7A1, PDGFB, EVPL, PCBD1, IVD, MAGEA3, GNG4, SNRPE, ATP5IF1, RPF1, NDUFS2, KIF16B, HLCS, OPRL1, SRP72, RAB3GAP1, SLC25A31, EFNB2, TFAP2A, NUCKS1, CEP120, SSU72, VPS25, C4BPB, MAPK1, HOXD8, PPARD, THUMPD3, RPL17, NDRG1, MMS19, SCN1B, FBXO44, MAN2B1, KATNB1, HACD2, TUBGCP2, HS6ST1, VEGFA, HTR2B, AVIL, COL5A3, MYOZ3, TIMM17A, CASP7, CD28, SEMA3E, CUL4B, NHSL1, ATP1A2, SIX4, NUP205, NCSTN, COX10, CNOT2, AGO4, PEX7, CROT, MTPN, PDCD6, TCF3, MTA2, ATP6V1B1, ADGRL1, GYPC, RAN, PLCH2, KIF3C, ACTC1, CD40, PREX1, AP3M1, SEL1L, DDIT4, HSD17B8, ACSBG1, AHCYL1, VPS35, CCN5, CAMK1, GRB2, SLC25A26, ZMYND11, SNX4, CNTN3, PSME3, ANAPC13, CDKN1B, IFNB1, REST, CASP3, SON, LRP4, CTAGE9, TENM1, PPT1, TAGLN, SDC4, LARS1, BMP2, TNFAIP1, ARHGEF7, SOX9, MYADM, PYCARD, ACTB, MELTF, CYP26B1, PAX8, DNMT1, RELT, EXOSC4, A3GALT2, EHF, NF1, C5AR1, CPEB3, WNT3, LPCAT3, HBB, SPACA4, INPP5K, CANX, DGKB, CALML3, MAML2, NKX2-6, RAB9A, IL7, HSPA1A, PFAS, DDC, GGT1, SLC22A8, CDH5, ACTA1, EIF2B1, CDK12, TRIB1, NRP1, ARL2BP, TRIB3, SUPT6H, LEF1, NUMB, DDAH1, PAFAH1B1, OAS2, NEU4, HRG, RGS14, MAPK10, HMMR, GAL3ST4, BATF3, PLTP, EPO, ITGA6, SIN3A, PRKCG, TBC1D5, DPYSL4, UBE2W, PCK1, CSF1R, ARHGEF5, CELSR1, EPHA2, MERTK, WFIKKN1, ADCY6, WNK3, CACNG3, LRFN5, LAMP2, SPDEF, TRMO, SGK1, SH3BP1, POLE, ATG4B, SHANK3, ALDH8A1, HLA-DPB1, VMP1, RPL13, LRP3, POLE4, ITGB1BP1, E2F1, RAB7A, ERCC4, AKT3, LGALS9, SCARB1, DRD4, PPP1R10, CENPO, TUSC3, EIF5B, RAPGEF3, SARM1, MSH6, IGF1R, CSRNP2, TNFRSF1B, NHLRC1, OPN1MW, EPHB4, CTSH, ITPR1, AHR, APOL3, CYFIP2, STX17, MPG, IFI6, RINT1, ATP6V1H, OSBPL1A, SRSF5, SEMA4G, APIP, IFT20, FAM162A, VPS4A, MAP2K1, SMCR8, NDUFB10, FGA, BAMBI, HOXB1, LARS2, ZNF358, COL16A1, LPAR4, DTYMK, LEP, VPS28, SPR, PER1, EIF6, SCN8A, KRAS, NDUFS1, STAT5A, LRP2, ULK4, PSME2, MARK2, PIK3R3, DSCAML1, FLT3, FOLR1, TEC, SNCA, HECW1, ZC3H11A, NOX4, TSG101, ZNF91, IL6, SGMS1, MYL3, CBFB, UBB, TAS2R40, RAC1, ZMYM1, TARS1, KLRD1, TMBIM6, B2M, CCL5, PLPP3, FGF10, ATP5MF, ANGPTL3, TWF2, AXL, PIN1, CDKN1C, PPIB, DRD5, PPARG, SSBP1, VIP, ALLC, HEY1, TGFA, ADGRA2, DMC1, PRKRA, ADRB2, NELL1, ASB1, PIGM, UGT1A10, NRROS, CD2BP2, PRKAA1, UBE2L3, MRGPRE, LRP6, JRK, PIK3C2G, DLD, IKBKE, TNN, FXYD7, CSTA, BLOC1S2, MT1E, PRKDC, MT-ND2, NUPR2, ADCY4, CSTF3, CCN2, SRSF6, ZC3H3, FNTA, FBXL3, MOGAT2, IL17F, SMDT1, CNTN4, SLAMF1, RPP21, HYOU1, RNF34, MAP7D3, ASB7, POPDC3, PLXND1, FOXO3, PLA2G4C, CORO7, CT45A7, DGKD, CLCF1, POLI, NOD1, CCDC6, WNT8B, PNKP, SHC1, ATXN7L3, MT1M, KANK1, SLC1A1, SQSTM1, MEFV, SEMA5A, TTLL1, HNRNPF, LRRC15, GAP43, COX6A2, AGO2, RPL7L1, EIF1B, STX4, ARHGEF3, WNT1, ANGPTL4, NSMAF, SESN2, CEP89, PLP1, RPL29, PRKD1, RAMP3, TENT4A, KRT6A, ST8SIA5, MAPKAPK2, LAMC1, TNIP3, SYNPO2, POGLUT1, C2CD4B, CNDP2, ANP32B, SRSF7, DLL3, TFDP2, ACOT2, PSMD11, CALM2, CD164L2, METTL16, SEC24D, TRIM31, DNM1L, KIT, MICA, ITPR3, TRIM13, PGM1, SLC25A32, OXTR, UBE2S, SF1, UBC, TFAP4, GATA3, CDC16, FANCD2, ADCY7, BRCC3, SPC25, HMGB2, CALCA, CRTC2, VSTM2L, PRKD2, NUP62CL, DLL4, AQP3, RASIP1, TCF21, TMPRSS6, SCD, KRT16, HSPB1, JAK2, ACSBG2, OR13F1, ADCY8, ALDOC, IL23R, TP53, CALM1, CD83, MEX3C, CD81, SOS1, EPG5, FZD5, MCTP1, PDCD1, SLC22A23, ADAM8, NKX3-1, CCDC146, AASDHPPT, GPRIN1, SPRR1A, TGS1, TUBB1, CHST4, ZNF236, MOAP1, DCUN1D5, BMP4, PHLPP2, RBM14, SUFU, AEBP2, CLDN1, NUP58, MGST2, CRLS1, ADCY9, NFE2L2, ATP5PF, GRIK2, CHRM4, MAS1, TMSB10, LGR4, MPDU1, COX15, NECTIN2, ALOXE3, GDPGP1, UHRF1, NLGN3, CCDC40, SPACA3, CD177, ABCG2, COL9A2, PKD1, CDK5R1, PRSS2, MS4A1, FXR1, ZNF703, CDK4, C4A, STEAP3, TLR6, MDH1, WASL, PPIE, PRDM10, CD244, SLC26A2, ITGB1, GRIN3B, SCN2A, PRDX2, ACADSB, GAPDH, GAL3ST1, PKN2, MICALL1, RAB7B, APC2, LINS1, CTDP1, ACACA, TAOK1, LIMS1, STX1B, TBC1D9B, GRIN2B, LRP12, CIB1, CATSPERD, ID4, DDX39A, OR13J1, VDAC2, BCAS3, TNRC6A, CLU, CXCL13, MYLK3, SPAAR, APLF, CITED2, ADCY3, AURKB, PPP1R15B, ZFP36L1, TECR, PLEKHM1, MTRF1L, BLVRA, CDC27, SCN10A, CD24, PTPN3, EEF1G, ATP2C1, HES1, NSMF, NEURL1, LRP1, DCHS1, DEPDC1B, SHANK2, CHMP4C, DMAP1, ALB, GPER1, RAC2, SIGLEC1, TNIP1, JUNB, FOLR3, OPN1LW, GDI1, PFKFB1, TLR5, NPR1, CHD7, PTTG1IP, KCNE1, WDR1, MAML3, POP1, NID1, LTBR, SASH3, GSTA4, LOXL3, SLAMF6, HIF1A, FGF2, MMRN2, TYRO3, GBE1, CD209, UBE2V2, SULT1A4, EXOSC3, AGPAT3, HKDC1, STXBP1, CXCL1, NEIL2, METAP1, UFD1, FKBP7, SPRED1, PAK1IP1, HM13, CYP2D6, CTSE, PIK3R4, FERMT3, POLD2, TNNT2, DMD, AKT2, SALL1, H4C1, RET, MOCS1, SNRPF, ERVFRD-1, FHIT, PAGE1, SPP1, RPL10, ERCC2, PPP1R36, CNNM2, CNOT1, SYT8, CCNH, PPT2, CDA, GPM6A, SLC38A10, XDH, MEGF8, RUNX2, TRAPPC3L, SFI1, H4C3, RORA, MUSK, ATP11A, GALNT17, POLR3G, STK39, RAMP2, ATXN3, NQO1, CENPS, TECPR1, FBP1, LRRK2, AMD1, MDK, MYB, MYH4, ECE1, FAXDC2, LAT, RPS13, PARK7, CCNT2, PLCB1, TBXA2R, AJUBA, CCR7, CD36, UBE2N, GRIN2A, AGAP3, CHPT1, NKD1, PI4K2A, SMG5, RPL26, KANK4, NOP53, PRPS1, BMPR2, PCDHB2, HSPA4, NME2, HVCN1, AP1G1, PRKAA2, HHEX, ADCY1, ZNF268, SQLE, STX1A, RYR2, NLGN2, PKP2, ARID4A, ZAP70, PCDHB5, SLIT2, FES, ITGB3, TANK, SLC26A1, SULT6B1, MYOM1, IRAK2, IL23A, HSPD1, ARF1, CHPF, OGN, PDLIM1, MEGF10, DPYSL3, C2CD4C, PLA2G10, PHF1, AARS1, HAND2, DPP10, CRKL, DCSTAMP, NLRP10, KCNE2, PLK3, APOBEC3B, ATP5MC1, RAMP1, CDK5RAP3, HTR5A, SLC2A9, RAB13, GPHA2, NPL, PHLDB2, CREB3L2, RPS10, SLC36A1, UGP2, OR56A1, DCLK1, DOCK1, LRPPRC, STUB1, PPP1R3B, ITGA8, CDK14, SOX8, CEACAM1, CBLB, CSF3, EHHADH, CSNK1D, NOX1, INHBB, TSGA13, NFKBIA, PPIA, BMF, TLR4, NEXMIF, HCN2, CLDN19, MGRN1, CLOCK, GOLGA4, SLC17A6, GPR19, ACACB, RELN, NOLC1, PLXNB2, ALOX15, TFG, HTR2A, LETM1, SLC25A15, TUBGCP4, HS3ST3A1, SMOC1, SEMA3A, PLSCR5, PPP3R1, ACOT4, IRF7, MGAT5B, RCAN3, PLK1, ABCG1, H2BC11, CNOT12, PAK1, TRPC6, SIK1, MRRF, MICU2, TBC1D25, RHD, MECP2, CGGBP1, MARCKS, SELENOS, DHX9, KAT6B, MTERF2, WBP2, PALM2AKAP2, PIBF1, TWIST1, MIXL1, MTMR4, ZNF675, PEAR1, UQCRC1, SPRR3, PPP2R1A, PLK4, TMIGD3, TMEM79, FLOT1, DRAXIN, TCAP, VPS4B, FGFR2, RAB1B, CALR, ARPC2, WT1, FRMPD2, AGTR1, CACNG5, NLGN1, RNF185, KCNK3, TEAD1, ACO2, RGCC, GRIK4, GAS6, MYOM2, SERAC1, EEF1E1, PI4KA, RTL10, ZFYVE9, HSP90AB1, MST1R, PPP4C, PLCE1, RAB21, PDLIM3, PTPRJ, CHMP7, LLGL2, COL14A1, STX18, PCSK9, DRD3, CENPQ, OTUB1, PINK1, IFNK, PSMC1, ABRAXAS2, BRSK2, PREB, CGB7, REEP3, IL12A, PLXNB3, CCNK, SCO1, DCP1A, HDAC6, CCL7, ELOVL1, GTF3C4, XYLT1, CDC23, SMARCB1, BRK1, SIK2, TERF2IP, HYAL1, CCNT1, LRRN1, PNPLA2, SFRP2, PIK3R2, SCN4B, CLTB, KNG1, PSAT1, FYRD1, JAK3, TTBK1, ZW10, TIMP2, CALM3, HMGB1, CTNND1, KIF14, SRSF4, USP33, DIO2, ARHGAP39, IL6ST, AGO1, HFE, ZDHHC15, PLCD3, SCARB2, PCDHB6, NMT1, GMDS, HAP1, CHD3, DCLRE1B, KDELR1, PEX14, CARM1, SLC5A2, SOS2, DLST, ULK2, PSMB11, SYT11, PDCD5, PLXNB1, AMOTL1, UBE2M, PINX1, HIP1R, NRAS, DDB2, CPNE7, TBC1D12, LRP5, SLC5A6, SLC26A9, PAX2, GUCA1A, ZDHHC1, ERBB4, CHST15, ACOT7, HDGFL3, GABRR1, WAS, TRIM54, CCDC183, HAND1, F2RL3, MYF5, ADCY2, RARA, AKAP6, NEUROD1, OR2AT4, SFPQ, RIPOR1, BCAR1, NECTIN4, OTX2, PSMB8, S100A8, EPHB2, LRFN1, PRKAG2, H2AB1, RRP8, DGKE, HIPK2, CCL3L1, RTN1, RNMT, VPS11, CCN1, SYNPO2L, ABAT, CDK17, HMOX1, RPS3, TBXT, PRSS1, PIK3C3, BLK, MRPL17, PIK3CB, INPP5F, CAMK4, YTHDC1, APP, HPSE, CCL28, DUSP16, CLTA, SP1, BMP6, SLC12A4, CRHBP, CHMP5, MACF1, MAPK11, PGM2, POLR2B, MFN1, SLC25A10, EPPIN, FBLN1, MCU, SCN5A, TCP11, NOTCH1, MYH14, FER, SERPINE2, MYO18A, C4B, ATP1A3, EID2, ROCK1, GLUD1, GLS2, IL1RAPL1, TRIM39, CTSL, MCUR1, KCTD17, PNPLA3, CRY2, REG3G, RIPOR2, STC2, SLBP, APOE, FASN, KCNK4, INTS7, KIF20A, NUDT16, IL4, ACVR2A, STXBP6, CDO1, SYNJ1, MEN1, EMG1, SETX, CCT6A, TLN1, YME1L1, MAPKAPK5, HSF1, PARP10, FSHR, ADAMTS9, RTN4R, PSMD13, MCFD2, SRSF3, ZC3H12A, SFN, DES, CCL2, MAML1, ALDH18A1, SIGIRR, PRUNE1, IL1RAP, RRM2B, MAP3K7CL, UGT8, COL6A1, EFNB3, ATP5F1B, ELL, CYTH1, SEC14L1, DHCR7, ONECUT1, POLD3, DDIT3, GPS1, NOL11, CEP97, MTHFD1L, SLC26A6, TPD52, ATG16L2, TNIK, ADM, IRS1, GPS2, EPHA4, ADGRL3, ALDH3A1, BBS4, SIRT2, MRPS9, CBLC, CDK2AP2, FBN2, SLC23A2, ARMS2, TNFSF11, FGFR1, CEBPB, PFN2, MT-ND5, BMP5, RXYLT1, CLCNKB, MDM2, ARL2, CYP11B1, CAPZA2, CHMP4B, NBR1, LRCH4, FZD10, HBEGF, SLC38A3, ELANE, IFT172, CREBL2, BUD23, MAPKAPK3, AKAP8L, TNF, B3GNT5, GPRASP1, CATSPER4, HIKESHI, SPPL2A, PSMC5, CAB39, CD63, GCDH, ACOX2, RNF5, ATG4A, MEIOB, CXCL8, DUSP19, TNPO2, HNRNPU, CNIH1, REP15, IL7R, IRS2, CHORDC1, GTF2E2, CERS4, MAD2L1, CFHR5, SLC27A2, CLIC4, RBM26, CYP1A2, MYH9, LARGE1, NCF1, MYH8, NHP2, MTMR3, AMOTL2, SLC46A1, PRKACA, TAP1, TMEM106B, PTPN22, SRI, IDI1, DDB1, NODAL, RNF8, CALCOCO2, PCTP, MT1HL1, WDR81, GDF10, KEAP1, TRAK1, FASTKD3, RIOX1, EGFR, SYAP1, TRHDE, CLASP2, ULK1, SASH1, CCDC88C, GLO1, SCX, PMAIP1, MVP, CLDN3, SNX33, CYP1B1, PLOD1, LCT

Column: DataSheet_1.xlsx-Supplementary_file_1-Unnamed_21
Caption: R-packages limma (28) and clusterProfiler (29) respectively. The gene set libraries for GSEA ( **Supplementary File 1**)  Gene set library for GSEA  Click here for additional data file
Genes (1658): PAK2, UBE2L6, FER, AQP4, IL1B, RBM22, ICOSLG, MRE11, TIMELESS, TNFSF9, TRIM27, ADM, GAS6, IDE, FXYD4, GBA1, OR4C16, RAD51D, AKAIN1, ROBO1, OR56A1, NPAS3, PRKN, MYL9, ATP6V1B1, ATP1A2, PVR, CD44, AXL, SLC26A7, SULT1A1, TOMM7, AEBP2, NDRG4, ATG4A, BMPR1A, POT1, PRR16, METAP2, ATG4C, ABCB6, HIP1R, SLC1A5, ACTB, GALK2, LCK, PTPRS, PRDM16, XPO1, SRSF4, APC, B4GALNT1, NOL11, PPT1, CYP2D7, BOK, HECW1, NOTCH3, PRKRA, EPHA1, FGFR2, TLR6, FBN1, SLC25A36, CD27, SPRY2, ZNF675, STMN4, TBXAS1, ARF4, SPRR1B, TENM3, WNK3, RAB5C, SLC9A1, IRF7, SLC25A23, NPEPPS, SNRPB, HORMAD1, UGT1A10, IRS1, ATR, SEMA7A, TOGARAM1, CPEB3, AP2A2, BMP6, PINK1, MCTP2, PSME3, SHANK2, PSMD10, SLC23A1, TPR, SPCS1, CITED2, SLC22A13, FGF2, KRAS, AICDA, CYP2E1, MAML2, OR6K2, SLC3A2, GPC1, ACOT4, NOD1, SHANK3, SLC26A11, RAD51, VPS25, CNOT6, SLIT3, BMPR2, LOXL2, CD274, ADGRA2, DRD2, TWF2, CENPS, MTFP1, CDK16, USP20, INPP5K, DACT1, TAP1, LRP6, CDAN1, NEDD4L, VIPR1, AGAP2, DUSP22, BST1, BTK, COX6A1, PIGO, PIGR, MT1F, WWC1, COL5A3, EGFR, SEMA3D, HIF1A, ATP6V0D1, IFI16, BMAL1, MEX3C, CYCS, EPHA2, PNN, PCSK9, CDC73, USP14, ZNF830, ALOXE3, FLT1, FABP1, BBS9, RAB3GAP1, ZFP36L1, POLD3, HCN4, HMGB2, PEX11B, NOD2, INCENP, CIB1, APEH, AGTR2, ATP5ME, CAMK2D, GPSM2, FASLG, BCL2L11, SRPX2, JAK1, RPL10, CENPN, HIKESHI, POLR1A, PPIE, RFX5, CNMD, KDR, GALNT15, ABCG1, PCDHB5, SCN4B, LRRC3C, TSG101, MESP1, NUGGC, COL5A2, NECAB2, CACNG7, PCDHB1, CEP85, PSMD14, NLRP9, ZMYM2, PSMD11, POPDC2, NRXN1, TLR8, BANF1, SRFBP1, NF1, CXCL8, PSMD12, NEDD9, CSF3, NPTXR, HARS1, RYR1, VCL, FAU, EVL, PRKD1, ID4, DHH, SELE, SHISA2, ARL2, GRID2, INSL6, PDK2, KAT7, NEFH, SEL1L, MTMR4, CAPN10, HKDC1, RBCK1, RIPOR1, PMS2, SLPI, TNNT2, STC1, SLC46A1, CDA, PRSS2, TYRP1, CLASP1, ST3GAL1, CTDP1, CANX, CNTN1, PRKCB, MAD2L2, BACH1, COL1A2, CATSPER3, PPBP, CHMP4A, CENPP, ERCC1, CLEC4M, TWIST1, PAEP, RPL27, ARFRP1, SMARCAL1, TECPR1, PDCD4, RAN, PGAP1, SLC2A2, MEX3B, OSBPL1A, AP2S1, SERPINB12, DKC1, CST9, VPS28, DISC1, MTHFD1L, PGK1, IFITM1, CPVL, TSHZ3, TFAP2A, PTGDR, SPP1, PIP5K1A, CREB3L2, SOCS3, CERS4, CACNG4, PLIN5, TUBGCP3, STAT5A, ARF6, CARD16, SLC26A6, MEFV, ASCL2, GNG3, MAD1L1, RNF139, COL2A1, GALNT18, TICAM1, IL23R, VCP, CHD8, TNFSF4, TLR7, PSMD7, FLRT1, ZNF703, RACK1, RTN4R, FOLR2, NLRX1, BASP1, PMP22, FXYD3, USP6NL, TNFAIP3, PGAP3, GMDS, DAP3, PIK3R2, MLXIPL, MST1R, GPRC5B, ARL8B, LRGUK, IPPK, SPRR3, WASF2, EPO, PES1, TNFSF14, SF3B3, PSMD9, KCNS3, PIK3C3, WASL, MYF6, CCDC8, PPP1R35, TBC1D15, CALM3, BLM, SLC30A10, RIN2, HK3, SLC22A6, CPLX3, UTP23, AQP5, PEX5L, TTBK1, CALML4, HSPB1, MXI1, GNGT1, INPPL1, TCAP, ANGPTL3, SRM, IL6, AAK1, PLXNB3, S100A9, SEMA3F, SLC24A2, TIGIT, IDUA, NDUFS3, KDM3A, ROR1, CDC45, KMT2D, CBLC, TRAM1, BAMBI, MESD, OPLAH, ARHGEF7, CCKAR, LMOD2, METTL15, TLR2, EIF4H, STRAP, INHA, IDO1, PSMD13, LARS1, CDO1, VAMP2, MAPKAPK2, SRSF6, PPARD, NEDD4, ZNF473, DPAGT1, TBL1X, HMGB1, MYPN, RASA1, DPYSL3, FMR1, PANK1, SQSTM1, MMRN2, ATP6V1A, CCNH, GPHN, SUPV3L1, KPTN, CETP, SOX5, UBTF, SLC13A3, CTLA4, TP53, ARF1, SF3B4, BABAM2, KIF2C, AP3M2, NDUFB11, SLC25A10, GSK3A, RHOV, DMPK, OBSL1, DAB2, ABCG5, CSDE1, PRL, POLR3K, SPMAP2, PDGFB, KANK3, HJURP, ERCC4, LAPTM4A, NCAN, RPS19, KCNG1, CREB3L4, SHC4, ATF6B, EXOSC7, PLK1, PTPN5, RPL11, CCR7, NYAP1, TNF, THADA, CUL4B, SLC27A5, F2RL2, CUL1, SNRPE, CERS2, HBB, CXCL5, CLEC12B, CDK4, BMP1, AGPS, AUP1, NR5A1, DLC1, ELOVL2, PKP4, TUSC3, CSF2, IL23A, HYOU1, RNF34, ARL6, ATP6V0A1, PF4, CLDN2, EI24, TESK2, SERPINE1, PDK3, RNF5, PDHB, ABCA3, MYADM, AKAP9, B3GNT4, ELL, UCN, STX4, NIBAN2, PABPC1, RAB27A, IL7R, RNF111, DLD, PRKAG2, OPTN, MICU2, CCNK, S100A8, KIT, CLDN18, PID1, SLIT2, TNFRSF21, CCNC, ATP1A1, S1PR4, SLC36A4, NLRP3, SFRP1, MYOC, NOCT, KRCC1, RNF185, BCR, FLRT3, CD28, PDE9A, APOH, PLXNB2, RELN, DLL4, GRK4, EXOSC8, ICE1, SPACA3, PARL, NLGN1, ARMC6, STXBP4, NBR1, DYDC2, YPEL3, LLGL1, AKT2, ETF1, CDKN2D, ADCY5, WASHC2A, TUBGCP5, FLT4, GRK3, RNF222, RYR2, IL31RA, CRYAB, PLCD4, BMP4, SPAM1, PTF1A, ACACB, PGAP2, POLD2, PPP4R2, SLC19A1, MTMR2, CYP11B1, XCL2, RAPGEF1, RANGRF, BICD1, ATP10B, ZCCHC9, CELF1, LTO1, BCL3, CALM1, EZR, BCAS3, CT45A1, BTG2, PRSS3, QRSL1, JPH2, HNRNPF, BRCA2, AK1, MRPL16, ZNF154, OTUD3, S100A6, TAF1C, ARK2C, OGT, HTR2B, AJUBA, RPL12, CCAR1, NDUFV3, FDX2, APOA5, SNX9, NPRL2, CHRNB1, RPL13, EIF2D, NUDT7, APOA1, OTUD7B, PDE12, H2AB2, CROCC, PAK1, MICALL1, CIITA, AQP3, PGS1, CPLX1, DOCK1, CHORDC1, PRKD2, FGF23, CAPN5, KRT17, PIF1, VPS16, ABCB11, LAMTOR4, CHRM3, BCAT2, FUT3, RAB7B, NHLRC1, ABHD2, ADRA1A, AKT1, TMEM178A, BSCL2, NGFR, UQCR11, ABCC1, STRN3, PLK2, ABCB4, MT1X, PARK7, FASN, CHM, PYGL, CDK10, MT1M, NUP43, F11R, FOLR1, DPEP1, TRIM28, PSMB5, MOCS2, SDC1, EPX, GRIA2, AGO4, C4B, RTN4RL1, ATP5MC3, NOTCH1, GATA1, PTPN3, TRPV5, UCP1, SNCG, PRKAA1, HFE, NGEF, C8A, GUCY2C, ADCY4, CCND3, DRD1, ANOS1, FRAT1, HAPLN2, HDDC3, SUCLG2, CD53, PGM3, CPAP, DDRGK1, TELO2, HSP90AB1, SLC27A2, HPSE, LEP, ID3, MYL2, KIF14, SLC26A3, ADCY7, PHLDB2, ATG2A, SELENON, MAP3K14, CUL3, CPT2, ADCY9, PADI2, DACH1, THBS4, FCGR2B, DAGLA, SLAMF1, SMARCB1, SEMA3B, SCD, ZSWIM8, FRMPD1, NRAS, GABRE, AVIL, ACACA, CHMP2A, CREBL2, NELFA, INS, NFIB, SUPT6H, TRIOBP, FUT2, POLR3H, GPRIN1, PSMB11, CPEB4, CPNE9, RNF4, PCSK5, LZTS3, AGRP, PTPRJ, PAG1, PNPLA3, PRKCQ, AQP1, ERCC3, CDK2AP1, TNFRSF11A, TBC1D20, CNOT8, CYP1A2, CTH, ACOT6, APC2, SMYD1, RPS14, HLA-DRB1, MYL1, OPN3, AGO3, ADCY8, RILP, GCM2, ACOT7, PCDHB4, CRYBA4, CEBPB, UCK2, CCL1, ITGB2, FLT3LG, RGN, C2CD4C, LCE1B, ITGA10, PPP1R37, DCLRE1C, RARA, CLSTN3, GSK3B, PIGG, TBPL1, RGPD4, APLNR, TBPL2, KIF20B, CD81, CBLB, CENPQ, THY1, NLGN2, CATSPERG, ERCC5, METAP1, SLC1A4, XYLT2, CHP2, TRIM11, USP33, MCTP1, PROZ, ZC3H11A, HTT, PNCK, HS6ST2, SPATA13, HSD17B8, HNRNPC, SINHCAF, PMM2, POLE4, FDFT1, CEP41, EIF5B, YWHAE, YBX1, ATF2, CD80, APP, GPR161, PGM2, IHH, KCNE2, ASCL1, CAPNS1, CYFIP2, STAM2, CD226, DAND5, NCF2, ARHGAP35, CRHR1, GPER1, ADA, HLA-B, SLC26A9, CAMK2B, ARAF, ARHGEF10, LTBP4, CLDN3, TERF2IP, AKR1B10, ROCK2, SSBP1, KEAP1, BBC3, TLN1, MGARP, NOP2, MYF5, BLOC1S3, BIRC7, FKBP7, ARPP19, MEI1, ATF3, MAPK7, ZFPM2, PCSK6, CD2BP2, FYRD1, ADCY2, TWF1, CTR9, B3GNT2, FSD1, EXOC1, ABCG4, SMG1, BMI1, CYFIP1, MEGF8, FZD10, NUP160, EDNRB, IL18, GIPC1, ITGB1BP1, SLC11A2, FEN1, RALB, LGMN, ELOC, ADRA1D, GDI1, EPHA3, PRDM5, PFKFB1, ANKRD1, AGXT2, CTSD, AKT3, NUDT17, UPF3A, MFN1, HPSE2, PLPPR3, MSH3, GALNT13, SMG5, ATF1, VTI1B, KITLG, HSPA1B, NEXN, MYOM2, SPAAR, FOXO3, DGKE, LPIN2, RPS3, ALDOA, BCL2L2, GALNTL6, PDZRN3, ABCA9, PKD2, SRC, HCLS1, PDE3B, DHX8, CHMP1A, HNRNPA1, CAMK2N1, HSPA4L, TPM1, BTG1, WNT4, TBC1D24, UBE2N, RHCG, MRPL18, EPHA4, CDK3, POLR2D, HDAC4, CNIH2, ADCY1, NKX6-1, GAS1, CTNNB1, GATA2, RTP3, LRP4, ATP1A4, ARHGEF2, CREB5, WNT8A, GLI2, PRDX1, NDNF, B4GALT3, PCLAF, UBOX5, MAPK12, DET1, CDKN1B, PTEN, BCOR, HDAC1, DLL1, ABI1, PKP2, DDIT3, CDKN1A, ITGA9, ATP1B4, WBP2, RFX6, EIF4G1, CASP9, GATA3, VIP, TLR5, COL1A1, TLR4, ADCY6, IFT57, PSMC2, CES1, CD4, SLX1A, CRIPTO, PNPLA1, RAB40C, SNX6, EPAS1, KCNMB4, CLASP2, PKIB, RXRA, TAOK1, PTPRZ1, RB1, KIF9, DYNC1H1, ITGB3, OAS2, OTC, BMP8A, COPE, CRABP2, ERP29, WASF1, RDH12, HMGCL, ADGRB1, PLXNB1, GCLM, LRRN1, PARN, RPL26, CELF2, ITIH4, TGFBR3, PRKAB1, APOB, NKX2-5, KAT2A, PTPRC, SULT1A3, DTX1, PHLDB1, GEMIN8, TOB1, CYP1B1, BSG, DRD5, RPS6KA4, CHMP3, CTAGE8, AGTR1, CDH24, RABGAP1, CLIC4, FXYD2, FRY, HACD1, GFI1, HDAC9, PRUNE1, NMUR2, CNTF, ACAT2, RETREG1, APEX1, IVNS1ABP, NET1, HNRNPA2B1, HES1, RPF2, MYLK2, MAPK14, TRIO, GABRB3, ITSN1, TXK, TMEM204, ULK1, CNOT4, NHLRC3, RNF8, CHD7, ZFP64, ANTXR1, BRCA1, PLCE1, COPA, PSMB10, OR56A5, CAPN3, ABAT, SRGAP2C, SNCA, NLRC3, GLS, CPB2, SNX16, VPS4B, NPC2, APOC1, PPIA, SAMD8, APOD, SEMA3G, TRPM4, TMBIM6, STEAP3, SLC17A7, PFN2, SNX33, CCL28, DCP2, SGK1, MYC, TOLLIP, CASQ2, OTULIN, ZC3H7A, WRN, SMS, HPCA, RELA, UBA5, HERC5, SCYL2, PPIF, CLTA, EPS15, SP100, WNT11, MT-CO1, PSMC1, PEX6, ROCK1, ATP5F1D, RASAL1, DYNLT1, KDM7A, UBXN2B, PLBD1, ABLIM1, HRC, OR9I1, TRIB3, MAD2L1, INTU, GTF2E1, ALDOB, ST3GAL4, S100P, CRYGA, SPACA5, ACOX1, PAK5, GPAM, ARHGDIA, NDUFS4, RIPOR2, COX7A2L, ADAMTS12, ACHE, DNM1L, CSPG4, NUDT16, HIPK1, FOXC1, GOLGA8F, MTMR9, CHMP6, KAT6B, MIPEP, AKAP8, ABCA2, TLR9, SSR1, BTRC, IL5, NBL1, ROR2, B4GALT6, NSRP1, LEF1, PPIH, CCL3L1, COPS3, IMMP2L, MT1E, ATM, ARRB1, GPR65, SPACA4, IL12B, MTHFD1, MKI67, ALOX15, NUP205, CTSK, HRG, RGS14, EEF1AKMT1, NIPBL, S100A7, SHH, IDO2, LCAT, CD63, RAG1, DMC1, RNF2, TSPAN12, ADTRP, CALR, FGD5, PAF1, NMU, SLC43A2, USP17L24, CCNT1, MDM2, AKT1S1, MTERF1, POP1, FOXE3, ACSM5, CNOT3, AGO2, ZNF207, CLSTN1, PIGH, PLCB3, BAX, ENG, UBE2L3, HPRT1, RHOU, PDGFA, APOBEC3C, PLA2G10, DPYD, CTNND2, SDR16C5, SNX8, GAR1, ZC3H3, CDH19, UQCR10, RBPJ, SLC38A11, PITPNC1, GSTA1, IRS2, TNKS, DSG2, OTUD4, SLC27A1, ACAT1, NDRG3, IGF1R, NUP85, PSEN2, RAF1, ADAM17, ATP5MF, KCNE1, TCF21, FERMT3, PKN1, PDSS2, MAN2B1, PAPSS2, FXR2, DUSP10, TESK1, AUH, SERINC1, ODAD3, CBR4, MYL4, LDB1, RAB7A, CLIP3, HLA-G, PKDCC, RAPGEF2, DYNC1I1, ASB8, DLX1, ADIPOR1, SGMS1, MARCO, SARDH, FLT3, SLC8A2, EIF4G2, ZNF326, BMP10, MGST1, PSAP, CXCL6, FGF13, SCG3, ANKLE1, TMPRSS7, PEA15, LY96, PTGER4, NTF3, LRP5, UHMK1, SMIM20, NDUFB8, MYH6, PLA2G1B, AIF1, CARM1, SAMD9, GNS, RAB17, UCP2, NRP1, KDM6B, OGDH, ABRAXAS2, TENT5A, ZNF655, LDHC, C2CD2L, ACIN1, PCYT1A, EXOSC2, DIO2, SNRPF, AP2M1, SUCLG1, INTS10, SCG2, COLEC12, BCCIP, CAMSAP1, NCAPG, ACSBG1, PSEN1, DSCAML1, ALDH3B2, PFN3, DVL1, GABARAPL1, KIF3B, CLIC2, NECTIN1, TENM2, SOS2, UBXN1, MGP, TOMM22, ITK, CCL5, EDNRA, LAMP1, IL6ST, GALNT16, MCU, CACTIN, GRIK5, BMP2, SERPINI1, ARFIP2, NUP54, ITGAV, PREX1, HMMR, FGF12, RRN3, ALDH1L1, RDH5, TPPP3, COX14, EZH2, PLOD3, LGR4, TIAL1, SMAD3, CLCN3, GRIN2A, IPO5, KYNU, CAMK1, BCL2, SNX31, PKD2L1, ILK, HSPD1, COPS8, FAN1, PHF23, C3AR1, HPF1, GCC2, PNPLA5, CLCF1, TAF7, TNRC6B, IFT88, WNT2, PLCB1, CLDN23, EMD, RHNO1, CAMP, GYPC, MDFI, PCNT, CKS1B, YTHDC1, SEMA5A, CHRM2, STXBP1, CCL3, TFRC, AGRN, STX19, LARGE2, KIF11, GDNF, POLH, GNRH1, NECTIN2, ERCC2, PC, GJC1, DDX23, PPCDC, PYCARD, TCIRG1, PI4K2B, P2RX2, TEKT1, PIK3CA, ATP5PD, GPR101, ZNF398, FYB1, RNMT, MAP3K7, RTKN, COX19, UGGT2, ATP6V1B2, RAMP3, CXCL3, IQGAP2, LSG1, RAD18, TRRAP, CD36, TMEM119, TRIAP1, CYP7A1, UBR5, PARD6G, MUC1, IL9R, PIK3R3, EP300, FLOT2, TANK, ALOX12, UBB, TREH, SLC7A2, ITPR2, CDK6, UQCRC2, GLP1R, MYL12B, DCUN1D2, LTB4R, LRRC38, PELI1, MEPCE, SIX1, PINX1, BBS5, HSPA1A, ADPGK, KARS1, PPID, JPH1, TRIM32, GALNTL5, PLS3, BUB1B, PFN1, CHEK2, KCNK4, SIK1, COL16A1, WAC, SNRPG, RAB1B, FGD1, PPP1R15A, GNG2, SLC7A3, CEMIP, PLEKHO1, ATG16L1, SLC39A8, TBC1D9B, SERPINE2, PAH, TKT, ZDHHC7, KNG1, POLR2C, CDK9, PTH, ST20-MTHFS, POLR3F, SYTL4, SPAG17, AMH, MZB1, TARDBP, IFNG, IFITM3, CALM2, LRP1, CDK5, YAP1, TLR3, PSME1, NDUFS2, CHRND, FCGR1A, PRKAA2, HAP1, CDH8, TEK, PLCB2, AQP2, ZFP36L2, LPL, NOLC1, CRB3, ACVRL1, HPN, GLA, PTPN4, CAMK4, HEXA, STX2, ROMO1, PTPN22, HNRNPU, SLC5A4, SCN3A, SCNN1G, AURKA, RAB1A, EMILIN1, REG3G, MRPL14, GPS2, ARID2, APOE, IKBKB, SLC27A4, CALCR, RBM27, RPL28, A2M, COL4A2, CES3, ARID4A, CLOCK, CD9, CENPH, WNK2, PPEF2, FKBP4, CASP8, WWC3, SLC26A8, CNOT9, HP1BP3, DCP1A, RBMX, LRRK2, NT5E, ALG10B, TRIB1, NSD1, IREB2, OR13F1, ZDHHC20, SOX4, EWSR1, ADAM8, AKAP6, PRDM12, HABP4, ARHGAP18, BCAR1, HSD17B7, VPS4A, AREG, COL11A2, STUB1, CYP2A13, DPT, LIN28A, SLC4A1, P2RX4, TMPRSS6, STX17, BCAR3, BAIAP2L2, NPAS2, STOML2, ATRIP, F2RL1, ATG7, PPP1R13B, IFNK, USP17L2, PTPRK, FYN, IGSF22, PDCD6, SULT2A1, FZD2, APIP, IRAK2, TRIM13, ATXN3, RPN2, VAMP3, GTF3C5, MAPKAPK3, EHHADH, GNG8, TRMT61A, RFT1, NKD2, HAS3, VPS50, SLC19A3, CANT1, RARB, H4C3, ZNF488, ATXN7L3, SLC26A4, NLRP11, IL1RAP, NPR1, BPI, NEUROG1, AGPAT3, CHD1, RORB, CELSR1, TPT1, NEUROD1, SDAD1, GRB2, STX1B, KLHL27, PFKFB2, SRSF3, B4GALT1, ALOX5, TAF1L, CDK1, MET, SNRK, GSTA3, TAL1, MOGAT1, DCTN6, HDAC3
